Paper: PMC11150407 (part 6 of 37)
Gene lists read by software from the paper's tables and supplementary files (Rummagene). Names were converted to human gene symbols, whatever the organism studied; row order is not kept.

Column: 41467_2024_48953_MOESM6_ESM.xlsx-Table_S3-3-Unnamed_16
Genes (603): ABCB6, ACTA1, ACTA2, ACTG1, ACVR2B, ADAM17, ADCY3, ADCYAP1, ADIPOR2, ADORA2B, ADRB2, AGER, AGRN, AGRP, AGTR1, AGTR2, AHR, AKT1, AKT1S1, ALDOA, ALDOB, ALOX5, AMH, AMTN, ANAPC2, ANOS1, APC, APEX1, APOB, APP, AQP1, AQP5, AREG, ARHGEF3, ARID2, ARMS2, ARRB2, ATF1, ATF4, ATF6, ATG101, ATM, ATP2A3, ATR, AXL, BAX, BCAR1, BCL10, BCL2, BCL2L1, BCL2L11, BECN1, BFSP2, BHLHE41, BIN1, BIRC2, BIRC5, BIRC6, BMI1, BMP2, BMP4, BMP6, BMP7, BMPR2, BRAF, BTC, BTRC, C1D, C4B, C6, CAB39, CALML5, CAMK1, CAMK4, CASP3, CBL, CCL11, CCL2, CCN2, CCNC, CCND1, CCND2, CCND3, CCNE1, CCNE2, CCR5, CD200, CD22, CD24, CD244, CD247, CD28, CD36, CD3G, CD4, CD40, CD40LG, CD46, CD47, CD48, CD69, CD7, CD80, CD86, CD8A, CD9, CDC27, CDC42, CDH23, CDK1, CDK2, CDK4, CDK5R1, CDK6, CDKN1A, CDKN1B, CDKN1C, CENPI, CEP164, CFH, CFTR, CHEK2, CHRM1, CHRM3, CHRNA7, CITED2, CLDN2, CLTC, CLU, CNTF, COX7C, CPE, CREB1, CREBBP, CRK, CRYGC, CSF1, CSF2, CSF2RA, CSPG4, CTBP1, CTLA4, CTNNB1, CUL4A, CXCL12, CXCL5, CXCL8, CYCS, CYP11B1, CYP21A2, CYP2E1, CYP2S1, CYSLTR1, DAAM1, DAG1, DBF4, DCP1A, DCTN1, DCX, DDAH1, DDIT3, DEFB4A, DIAPH1, DLL1, DNAI2, DNAJC10, DNMT1, DOCK1, DPEP3, DRD2, DSC1, DSC2, DVL1, E2F1, EFNA1, EGFR, EIF4E, EIF4EBP1, EIF4G1, ELK1, ELP1, EP300, EPAS1, EPCAM, EPHA2, EPHA3, EPHB3, EPO, ERCC3, ERCC6, ESR1, F2RL1, F5, F7, FADD, FADS2, FAS, FBN1, FBXO32, FCER1G, FCGR2B, FCGR3A, FEN1, FETUB, FGF4, FGFR2, FGR, FLG, FLT3, FLT4, FN1, FOLH1, FOSL1, FOXC2, FOXG1, FOXO1, FOXO3, FOXO4, FOXP1, FPR1, FRAT1, FSHR, FZR1, GABRB2, GALR1, GAPDH, GAS6, GHRL, GJA8, GJB2, GLI2, GNA11, GNA12, GNAO1, GNAQ, GNAS, GNRH1, GOPC, GPI, GPR132, GRB2, GRIA1, GRIP1, GRN, GSK3B, GUCY2C, GYS2, HBEGF, HDAC1, HGS, HIF1A, HLA-DQB1, HNF4A, HNRNPA1, HPD, HRAS, HRH4, HSD17B1, HSF1, HSPA1A, HSPG2, HTR2C, HYCC1, IAPP, ICAM3, ICAM4, ID1, ID2, IFNAR1, IFNG, IFT22, IGFBP3, IL13, IL17A, IL17F, IL18, IL18R1, IL1A, IL1B, IL1RAP, IL2, IL22RA1, IL23A, IL23R, IL27, IL2RA, IL2RB, IL3RA, IL4, IL5, IL6, IL6R, IL6ST, IL9, INSL3, IQGAP1, IRAK1, IRF1, IRF3, IRF5, IRF7, IRS1, IRS2, ITGA6, ITGB1, ITGB2, ITK, ITPR1, JAK1, JAK2, KAT2A, KAT2B, KCNC2, KCNJ3, KCNQ1, KCNT1, KDM3A, KIF2C, KISS1, KITLG, KLRD1, KNG1, KRAS, KRT16, KRT17, KRT18, KRT19, LAT, LATS2, LCN2, LCP2, LDLR, LEF1, LEP, LEPR, LHX3, LLGL1, LPIN2, LPL, LRP6, LTA, LTB, LTBR, MAD2L1, MAP2K4, MAP2K6, MAP2K7, MAP3K11, MAP3K14, MAP3K7, MAPK1, MAPK10, MAPK12, MAPK14, MAPK3, MAPK8, MAPK8IP2, MAPK9, MAPKAPK2, MAPKAPK3, MAPKAPK5, MAPT, MARCKS, MAX, MBP, MC1R, MC4R, MCL1, MCM2, MCU, MECP2, MEN1, MFGE8, MGLL, MLXIPL, MMP13, MMP14, MMP9, MNAT1, MRE11, MS4A1, MS4A2, MSH3, MTNR1B, MTOR, MTPN, MUC4, MYB, MYC, MYD88, MYH7, MYH9, MYL9, MYLK, MYOD1, NAIP, NCF1, NCOR2, NF1, NFATC1, NFE2L2, NFKBIA, NFKBIE, NKX2-1, NKX2-2, NLRP3, NOTCH1, NOX3, NOX4, NPHS2, NPPB, NRG4, NRL, NTF4, NTN1, NUMB, OLFM4, OPTN, P2RX2, PAF1, PAK1, PANK2, PARVA, PAX8, PDE5A, PDGFD, PEX6, PGAM5, PIK3CA, PIK3R1, PKHD1, PKMYT1, PLCB1, PLCB3, PLCG1, PLEKHM1, PNMT, PNPLA2, POMC, PPARG, PPARGC1A, PPID, PPM1D, PREB, PRKCQ, PRKD1, PRKN, PROS1, PTGDS, PTGER4, PTGES, PTK2, PTK2B, PTPN6, RAB10, RAB5A, RAB8A, RAC1, RAF1, RAMP2, RAN, RAP1A, RASGRF1, RASGRP1, RB1, RBAK, RCE1, REL, RELA, REN, RET, RFX6, RGR, RIMS1, RIN1, RIPK1, RNASEL, ROCK1, RPL10, RPS6KB1, RRAGA, RUNX2, S100A10, S100A8, S100A9, SACS, SCN10A, SCN1A, SCNN1B, SCT, SDHC, SERPINE1, SGCG, SGK1, SHC1, SHH, SIGLEC8, SIRT1, SKAP1, SKIL, SKP2, SLC17A6, SLC17A7, SLC17A8, SLC1A2, SLC1A3, SLC26A4, SLC26A8, SLC27A4, SMARCB1, SMO, SNAI2, SNRNP70, SORD, SOS1, SOS2, SOX9, SP1, SP7, SPI1, SPRED1, SPRY4, SRC, SRD5A1, SST, SSX2IP, STAR, STAT4, STK11, STRA8, STX1A, STXBP1, SUFU, SUGT1, SYTL4, TADA2A, TAGLN, TAOK1, TARDBP, TAX1BP1, TCF4, TCF7, TCN2, TEK, TERT, TFPI, TGFA, TGFBR1, TGFBR2, THBS1, THRB, TIMM17A, TIMP2, TLN1, TLN2, TLR1, TLR2, TLR3, TLR4, TLR6, TLR9, TLX1, TMPO, TNF, TNFRSF11A, TNFRSF17, TNFRSF1A, TNFRSF1B, TNP1, TOP2B, TP53, TPH2, TPM1, TPO, TPP2, TRA, TRADD, TRAF2, TRAF5, TRAF6, TRB, TRPC1, TRPM4, TRPM8, TTN, TXNIP, UBA2, UBTF, UCP2, ULBP2, ULK2, UTRN, VAMP2, VAMP4, VAV2, VEGFA, VIP, WRN, WT1, XDH, XPNPEP2, ZEB2, ZNF746

Column: 41467_2024_48953_MOESM6_ESM.xlsx-Table_S3-3-Unnamed_17
Genes (578): A2M, ABCB1, ABCG2, ABL1, ACACA, ACACB, ACADM, ACAN, ACAT1, ACVR2A, ACVR2B, ADAM17, ADCY10, ADCY2, ADORA2A, ADRB1, AGTR1, AJUBA, AKT1, AKT1S1, AKT3, ALB, ALDH3A1, ALDH8A1, ALDOA, ALOX15, AMH, ANAPC4, ANG, ANKRD1, APBB1IP, APC, APEX1, APOE, APOH, AQP1, ARAF, ARF6, ARHGEF2, ARRB2, ARTN, ASH2L, ASIC1, ATF1, ATF4, ATF6, ATG13, ATG16L1, ATG4B, ATM, ATP2A2, ATR, AURKB, BANF1, BAX, BBC3, BCAR1, BCL10, BCL2, BCL2L1, BCL2L2, BDKRB2, BIRC3, BIRC5, BIRC7, BLNK, BMP2, BMP7, BMPR1A, BMPR2, BSG, BTK, BUB1, C5, C7, CA2, CALCA, CALR, CAMK4, CAPN10, CASP1, CASP3, CASP9, CAT, CBY1, CCKAR, CCL2, CCN2, CCND1, CCND2, CCNE1, CCR3, CD151, CD19, CD22, CD244, CD247, CD27, CD274, CD28, CD34, CD3G, CD4, CD40LG, CD44, CD6, CD80, CD82, CD86, CD8A, CDC42, CDH1, CDK1, CDK2, CDK4, CDKN1A, CDKN1B, CDKN1C, CEBPA, CEBPB, CENPA, CERK, CFTR, CHD7, CHRM1, CHRM2, CHRM3, CKS1B, CLDN1, CLDN3, CLDN4, CLEC4G, CLIP1, CLOCK, CLTA, CLU, CMAS, CNR1, CNTF, COL3A1, CPE, CRABP2, CRCP, CREB1, CREBBP, CRLF2, CRY1, CRY2, CRYAB, CSF3, CTNNB1, CTNND1, CTTN, CX3CR1, CXCL10, CXCL11, CXCL12, CXCL2, CXCL8, CYCS, CYP11B1, CYP19A1, CYP26A1, CYP2E1, DAAM1, DDB1, DDIT3, DDIT4, DIAPH1, DNM1, DOCK1, DRD1, DSC2, DVL1, DVL2, EDNRA, EGFR, EIF4EBP1, ELANE, ELP1, EP300, EPAS1, EPHA2, EPHB2, EPO, EPX, ERBB2, ERCC8, ERG, ERGIC2, ERLEC1, ETS1, EXOC7, EZH2, EZR, FAS, FASLG, FCER2, FCGR3B, FEN1, FFAR4, FGF5, FGFR1, FKBP4, FLG, FLNA, FLT1, FLT3, FMOD, FOS, FOXC1, FOXO3, FSHR, GAPDH, GATA1, GBA1, GCK, GCLM, GDNF, GH1, GHRH, GJB6, GLI1, GLS2, GNA13, GNA15, GNAI1, GNAI2, GNAO1, GNAQ, GNAS, GNRH1, GRB2, GRIP2, GSK3B, HAS2, HDAC6, HIF1AN, HMOX1, HNF4A, HOXA10, HPGD, HRAS, HSF1, HSF4, HSPA1A, HTR2C, HTR7, HTRA1, ICAM1, ID2, IFNA1, IFNB1, IFNG, IGF2, IL10RB, IL12B, IL17A, IL18R1, IL1A, IL1B, IL1RAP, IL21, IL21R, IL23A, IL2RA, IL2RB, IL3RA, IL4, IL6, IL6ST, IL7, INCENP, IPO7, IQGAP1, IRAK1, IRF1, IRF2, IRF3, IRF4, IRF5, IRF9, IRS2, ITK, ITLN1, ITPR1, JAK1, JAK2, KAT2A, KCNA1, KCNJ4, KCNMA1, KCNQ1, KDM1A, KDM1B, KDR, KIF3A, KIF3B, KLC1, KNG1, KPNA2, KRAS, LARS2, LAT, LATS1, LCN2, LCP2, LEF1, LEP, LEPR, LHB, LIN9, LLGL1, LMX1B, LPL, LRP5, LRP6, LTA, LTB4R2, LTF, MAD2L1, MADCAM1, MAML1, MAP2K4, MAP2K6, MAP2K7, MAP3K11, MAP3K14, MAP3K5, MAP3K7, MAPK1, MAPK10, MAPK14, MAPK3, MAPK8, MAPKAPK2, MAPKAPK3, MAVS, MDM2, MECP2, MEFV, MGLL, MMP12, MMP14, MMP9, MOV10L1, MPO, MRAP, MRE11, MSI1, MSR1, MTHFR, MTNR1A, MTOR, MUC1, MUTYH, MYC, MYD88, MYL9, NAIP, NBN, NCF1, NEUROG3, NF2, NFE2L2, NFKBIA, NKX3-1, NOS2, NOTCH1, NOTCH2, NOX4, NRAS, NRG3, NTF3, NTN1, NUMA1, OPRL1, PABPC1, PCLO, PCNA, PCSK6, PDCD1, PDCD4, PECAM1, PFKFB2, PHGDH, PIK3AP1, PIK3CA, PIK3CG, PIK3R1, PIKFYVE, PKD1, PKP1, PKP2, PKP3, PLCB1, PLCB3, PLCD1, PLCG1, PLCG2, PLIN4, PMPCA, PNKP, PNPLA1, PNPLA2, PPARG, PPARGC1A, PPIA, PPID, PPY, PRCD, PRKCQ, PRKD1, PROC, PSEN1, PTEN, PTPN6, PTPRK, PTX3, PVR, PXN, PYDC1, RAB13, RAB4A, RAC1, RAF1, RALA, RAMP1, RAP1A, RAPGEF1, RARB, RASA3, RASGRF1, RASGRP1, RB1, RBBP4, RBBP7, RBBP8, RBP4, REL, RELA, RELB, REN, RGS10, RIMS1, ROCK1, ROCK2, RORC, RPS6KB1, RRAGC, RRAGD, RUNX2, RXRA, RYR3, S100A8, SCN10A, SCNN1B, SCO2, SDHA, SELL, SELPLG, SERPINA1, SERPINE1, SERPINF1, SGCD, SGK1, SH2B2, SHANK2, SHC1, SIGLEC7, SIGLEC8, SIX1, SLAMF1, SLC16A7, SLC17A7, SLC17A8, SLC18A3, SLC19A1, SLC1A5, SLC25A4, SLC26A5, SLC27A1, SLC2A1, SLC2A2, SLC35D2, SLC38A3, SLC7A8, SLPI, SMPD1, SNAI2, SNAP23, SNAP25, SNCA, SNCG, SOS1, SOX9, SP1, SP3, SP7, SPP1, SRC, SRF, SRL, SST, STAT5A, STIM1, STUB1, STX16, TAB3, TAC1, TAGLN, TAOK2, TARDBP, TBC1D4, TBXA2R, TCF7, TEK, TEP1, TERF2IP, TERT, TF, TFPI, TGFA, TGFBR2, TGM2, THBS1, THPO, THRA, TIMP1, TLR1, TLR2, TLR3, TLR4, TLR5, TLR6, TLR9, TLX2, TNF, TNFRSF13C, TNFRSF1A, TNFSF4, TNNI3, TNP2, TOP1, TP53, TPO, TRA, TRADD, TRAF2, TRAF3IP2, TRAF5, TRAF6, TRB, TRIM17, TUFT1, TXNIP, UBE2N, ULK1, UTRN, VAMP2, VAMP3, VCAM1, VCL, VDAC1, VEGFA, VIM, VIP, VIPR1, WHRN, WNT4, WWOX, XBP1, XIAP, YAP1, YEATS4, ZAP70, ZCCHC3, ZNF214

Column: 41467_2024_48953_MOESM6_ESM.xlsx-Table_S3-3-Unnamed_18
Genes (576): ABCG5, ABHD5, ACADL, ACADVL, ACHE, ACOX1, ACTA2, ACVR2A, ADAM17, ADCY10, ADIPOR1, ADORA2A, ADORA2B, ADRA1A, ADRB2, AGR2, AGRP, AGTR1, AKAP3, AKAP9, AKT1, AKT1S1, ALKBH3, ALOX5, ALOXE3, AMH, ANAPC13, ANAPC5, APC, AQP5, AREG, ARF3, ARHGEF1, ARHGEF25, ATF2, ATF4, ATF6, ATG16L1, ATM, ATP1A2, ATP2A2, ATR, AVP, AXL, BACE1, BAK1, BAX, BBC3, BCAR1, BCL10, BCL2, BCL2L1, BDP1, BIRC2, BIRC5, BMI1, BMP5, BMPR1A, BMPR1B, BNIP3, BSG, BTC, BTK, BUB1B, C6, C9, CABIN1, CACNA1A, CACNG2, CALCRL, CAMK2A, CASP1, CASP10, CASP7, CASP8, CCKBR, CCL2, CCN2, CCNB1, CCND1, CCND2, CCND3, CCNH, CCR7, CD22, CD24, CD244, CD247, CD28, CD33, CD36, CD3E, CD3G, CD4, CD40, CD44, CD80, CD86, CD8A, CDH1, CDK1, CDK2, CDK4, CDKN1A, CDKN1B, CEBPA, CEBPB, CFP, CFTR, CHD7, CHEK1, CHRM1, CHRNA7, CLIP1, CLU, COL4A4, COMT, CREB1, CRP, CRY1, CRYAA, CRYAB, CRYGD, CSF1, CSF2, CSF3, CSF3R, CSRP3, CTH, CTLA4, CTNNB1, CTNND1, CTSG, CUL1, CX3CR1, CXCL1, CXCL10, CXCL12, CXCL2, CXCL8, CXCL9, CYCS, CYP1A2, DBH, DCP2, DDIT3, DDR1, DEFB4A, DGKI, DIABLO, DIAPH3, DLL1, DLL4, DMD, DNMT1, DOCK1, DRD2, DSC3, DSG1, DSG2, DVL1, DVL2, E2F1, E2F2, E2F4, EFNB2, EFNB3, EGFR, EIF4A1, EIF4E, ELK1, ELP1, EMD, EMILIN1, ENG, EP300, EPB41, EPHA2, EPO, ERCC6, ERGIC1, ERN1, ERVW-1, ETS2, EXOC2, EXOC6, EZH2, EZR, F11R, F7, FAF1, FANCD2, FAS, FASN, FBXL3, FBXO32, FCER1G, FCER2, FLT3, FLT4, FMOD, FN1, FOLR1, FOS, FOXM1, FOXO1, FOXO3, FPR1, FSCN1, FYN, GATA4, GIPR, GJA3, GJB6, GLI3, GLS, GNA11, GNAI2, GNAO1, GNAQ, GNAS, GOSR1, GPI, GRB2, GRM5, GSK3B, HAND2, HAP1, HBEGF, HDAC1, HES1, HLA-DQB1, HMMR, HNRNPA1, HNRNPD, HRK, HS6ST1, HSP90B1, HSPA1A, HSPB8, HTR2A, HTRA1, HTT, ID1, ID3, IER3, IFNAR2, IFNB1, IFNG, IFT46, IGF1, IKBKB, IKBKG, IKZF3, IL12B, IL17F, IL1A, IL1B, IL1RAP, IL22, IL2RB, IL2RG, IL4, IL5, IL5RA, IL6, IL6ST, IL7R, IL9, ILDR1, INSR, INVS, IQGAP1, IRAK1, IRF3, IRF4, IRF5, IRF7, IRF8, IRS1, IRS2, ITGAM, ITGB1, ITGB7, ITK, ITPR1, JAG1, JAK1, JAK2, JAM2, JUNB, KAT2B, KAT5, KAT7, KCNJ1, KCNJ3, KCNMA1, KCNQ4, KDR, KITLG, KLK3, KNG1, KRAS, KRT17, KRT18, LAT, LAT2, LBR, LDLR, LEF1, LEP, LMNA, LONP1, LPAR2, LPL, LRP5, LTF, MAD2L1, MAML3, MAP2K2, MAP2K6, MAP3K11, MAP3K14, MAP3K5, MAP3K7, MAPK1, MAPK10, MAPK12, MAPK14, MAPK3, MAPK9, MAPKAPK2, MAPKAPK3, MBL2, MCM3, MDC1, MDM2, MDM4, MECP2, MET, MFGE8, MIF, MKNK1, MLANA, MMP12, MMP13, MMP14, MPL, MRE11, MSH3, MSH6, MSTN, MT-ATP8, MUC2, MYC, MYD88, MYH7, MYL2, MYO15A, NANOG, NCK1, NCR2, NEUROD1, NF1, NFE2L2, NFKBIA, NGF, NKX2-1, NKX2-2, NKX6-1, NLK, NLRC5, NLRX1, NOS2, NOTCH1, NPY, NRAS, NRIP1, NRL, NSD3, NTN1, OGG1, OLR1, OPN1SW, OPTN, ORAI1, OXT, P2RX2, PANK1, PAX8, PCSK1, PDCD1, PDCD4, PECAM1, PELP1, PER1, PF4, PFKFB3, PFN1, PIK3C3, PIK3CA, PIK3R1, PITX3, PKD2L1, PKIA, PKP1, PLCB1, PLCB3, PLCE1, PLCG1, PLD2, POLE, PPARG, PRDM1, PREB, PRKAA1, PRKAA2, PRKCQ, PRKD1, PSEN1, PTF1A, PTGDS, PTGER2, PTGS1, PTGS2, PTHLH, PTK2, PTPN22, PTPN6, PTX3, PXN, RAB13, RAB5A, RAD1, RAF1, RALA, RAPGEF3, RARA, RASGRF1, RASGRP1, RB1, RBBP8, RBP1, RBP4, RBX1, RECK, REL, RELA, RELB, RETN, RHEB, RIMS2, RIPK1, ROCK1, ROR2, RORC, RPH3A, RPS6KB1, RRAGD, RUNX2, RXRA, S100A8, S100A9, SAE1, SAP18, SCG5, SCGB1A1, SCHIP1, SCN10A, SELP, SENP3, SERPINE1, SGK1, SHBG, SHC1, SLC17A8, SLC1A3, SLC1A5, SLC25A37, SLC29A4, SLC2A4, SLC38A3, SLC8A1, SLC9A6, SNAI2, SNAI3, SNAP23, SNCA, SOCS3, SOS1, SOX9, SP1, SP3, SP7, SPATA7, SRC, SRF, SRSF1, STAR, STX1A, STX3, STX4, STXBP1, SUFU, TAB1, TAB2, TAB3, TAC1, TAGLN, TAS1R3, TBC1D4, TBXA2R, TCERG1, TCF3, TCF4, TEP1, TF, TFAP2A, TGFBR1, THPO, THRB, TLN1, TLR2, TLR3, TLR4, TLR5, TLR7, TLR8, TLR9, TNF, TNFRSF11A, TNFRSF11B, TNFRSF13B, TNFRSF17, TNFRSF25, TNFRSF6B, TNFSF10, TNFSF11, TNP1, TOMM5, TOP1, TOP2A, TP53, TPH1, TRA, TRADD, TRAF5, TRAF6, TRB, TREM2, TRH, TRIM28, TRPM7, TTN, TUBA1A, TWIST1, TYMS, UBQLN2, UGP2, UTS2, VAMP2, VAMP3, VCAN, VCL, VEGFA, VHL, VIM, VIP, VLDLR, VPS35, WASF2, WNK1, XPA, XYLT1, YAP1, ZDHHC9

Column: 41467_2024_48953_MOESM6_ESM.xlsx-Table_S3-3-Unnamed_19
Genes (558): ABRAXAS1, ACIN1, ACO1, ACO2, ACTA2, ACTB, ACTC1, ADAD1, ADIPOR1, ADORA2A, ADORA2B, ADRA1B, ADRB1, AGPAT2, AGT, AGTR1, AHR, AHRR, AIRE, AKT1, ALKBH2, ALOX12B, ANAPC15, ANG, ANO1, APOA1, APOH, APP, AQP2, AQP3, AQP4, ARF1, ARRB1, ASCL1, ATF1, ATF2, ATF3, ATF4, ATF6, ATM, ATP2A1, ATP2A3, ATP6V0D2, ATR, ATXN2, AVP, BARD1, BAX, BBC3, BCAR1, BCL10, BCL2, BCL2A1, BCL2L1, BCL2L11, BEST1, BID, BIN1, BIRC3, BIRC6, BLNK, BMI1, BMP4, BMP6, BMPR1A, BMPR2, BRCA1, BTK, CACNA1C, CACNG2, CALCA, CALR, CASP1, CASP3, CASP7, CASP8, CASP9, CBL, CCKAR, CCL28, CCL3, CCL8, CCN4, CCND1, CCND2, CCNE1, CD14, CD22, CD226, CD247, CD274, CD28, CD34, CD38, CD3D, CD3E, CD3G, CD40, CD40LG, CD44, CD80, CD83, CD86, CDC25C, CDH1, CDK1, CDK2, CDK4, CDKN1C, CEBPA, CEBPB, CENPK, CERS3, CFHR5, CFTR, CHMP2B, CHRM2, CHRNA1, CHRNA7, CKS1B, CLIC5, CLOCK, COL18A1, COL2A1, COMT, CPE, CPT2, CRCP, CREB1, CRH, CRKL, CRLF2, CROCC, CRYAA, CRYAB, CSF2, CSF3, CTNNA2, CTNNB1, CTNND1, CXCL10, CXCL12, CXCL6, CXCL8, CXCL9, CYCS, CYP11B1, CYP17A1, CYP1A1, CYP3A4, DAAM1, DDC, DDIT4, DEFB4A, DENND1B, DERL1, DIABLO, DLL1, DLL4, DLX1, DLX5, DNASE1, DOCK1, DOCK3, DRD2, DRD5, DSC3, E2F1, EDNRA, EEF1G, EGFR, EIF4E, EIF4EBP1, ELK4, EMD, EP300, EPAS1, EPCAM, ERBB2, EXOC1, EZR, F8, FAS, FASLG, FBN1, FCER1G, FCGR2B, FEN1, FERMT3, FFAR3, FGF10, FGF6, FGFR1, FGFR2, FHL2, FLCN, FLT1, FLT3, FLT4, FOXO1, FOXO3, FRAT1, FSCN1, FURIN, FYN, FZD4, FZR1, GALK1, GAS6, GATA3, GDNF, GJB6, GLS, GLS2, GNA12, GNAO1, GNAQ, GNAS, GNRH1, GRB2, GRB7, GRIA2, GRIK3, GSK3B, GSTT1, HBEGF, HDAC2, HDAC3, HES1, HIF1A, HMGB1, HNF1A, HOXA5, HOXA9, HP, HRH2, HSD17B10, HSPA1A, HTR2A, ICAM1, ID1, ID2, IDO1, IFIH1, IFNA1, IFNG, IFT38, IGF1R, IKBKB, IKBKG, IL1A, IL1B, IL1RAP, IL1RN, IL21, IL23A, IL2RA, IL2RG, IL4, IL6, IL6ST, IL7R, INS, IQGAP1, IRF3, IRF4, IRF7, IRS1, ITGAM, ITGB1, ITK, ITPR1, JAK1, JAK2, JAK3, KALRN, KAT2A, KAT2B, KCNJ3, KCNK3, KCNMA1, KCNQ1, KCNQ4, KEAP1, KIR2DL4, KLK1, KLKB1, KMO, KNG1, KRAS, KRT18, LAT, LAT2, LCP2, LEF1, LEP, LIN37, LONP1, LPAR3, LPAR5, LPO, LRP6, LRP8, LTB4R, MADCAM1, MAF1, MALT1, MAML1, MAP2K3, MAP2K6, MAP2K7, MAP3K11, MAP3K14, MAP3K5, MAP3K7, MAP3K8, MAPK1, MAPK10, MAPK3, MAPK7, MAPKAPK2, MAPKAPK3, MAST2, MCL1, MECOM, MET, MICA, MIF, MMP13, MMP14, MMP9, MNAT1, MNX1, MPDZ, MPO, MS4A2, MSC, MSTN, MT-ATP6, MTA3, MTHFD1, MVK, MYB, MYC, MYD88, MYH6, MYL12B, MYL3, MYL9, MYLK, NAPA, NCK2, NDRG3, NEUROD1, NEUROG3, NF1, NFE2L2, NFKBIA, NFKBIE, NINJ1, NKX2-1, NOD1, NODAL, NOS2, NOTCH1, NOX1, NPHP1, NPR1, NPR2, NPSR1, NR4A1, NTF3, NTF4, NTS, ODC1, OGDH, OPTN, P2RY1, P2RY2, PAK1, PAPPA, PARN, PCSK2, PDE5A, PDLIM7, PECAM1, PEX11G, PFKFB2, PGR, PIEZO2, PIK3C3, PIK3CA, PIK3R1, PIN1, PLAU, PLCB1, PLCE1, PLCG1, PLCG2, PLD1, PPARD, PPARG, PPIA, PPP1CC, PRCD, PRDM1, PRKCA, PRKCQ, PRKCZ, PRKD1, PRKDC, PROC, PROKR2, PROS1, PTGER3, PTH, PTPN6, PVR, PYCARD, RAB5A, RAC1, RAC2, RAD51, RAF1, RALA, RALGDS, RAMP2, RAP1A, RAP1GDS1, RASGRF1, RB1, RBBP7, RCOR1, REL, RELA, REN, RET, RETN, RHEB, RICTOR, RIN1, RIPK1, ROCK1, ROCK2, RORA, RPH3A, RPS6KA3, RPS6KB1, RPS6KB2, RRAGC, RUNX2, RUVBL2, S100A12, S100A4, S100A7, S100A9, S1PR3, SCN1B, SEC31B, SERPINA3, SERPINE1, SERPINF1, SFRP1, SGCB, SGK1, SHBG, SHC1, SHH, SIM2, SKP1, SLAMF1, SLC1A2, SLC27A1, SLC27A4, SLC2A1, SLC2A4, SLC38A3, SLC5A5, SLK, SMARCB1, SNAI1, SNCA, SOS1, SOST, SPI1, SRC, SRF, SRSF2, STAB2, STAT1, STAT5A, STAT5B, STAT6, STRA6, STX12, STX1A, STX2, SUMO1, TAB2, TADA3, TCF3, TCF4, TERF2IP, TF, TFAP2A, TGFA, TGFBR1, THBS1, THRA, THRB, TLR1, TLR3, TLR4, TLR6, TLR7, TLR8, TLR9, TNF, TNFAIP3, TNFRSF11A, TNFRSF13C, TNFRSF1A, TNFRSF1B, TNFRSF25, TOMM6, TP53, TP53BP1, TPP1, TRA, TRADD, TRAF6, TRB, TREM2, TRG, TRIO, TTN, TXNIP, TYMP, UBE2L3, UBE2N, UBQLN1, UCP2, ULK1, ULK2, VAV1, VCAN, VCL, VEGFA, VIM, VIP, VIPR1, VPS29, VTCN1, VTN, WBP2, WT1, XPC, ZEB1

Column: 41467_2024_48953_MOESM6_ESM.xlsx-Table_S3-3-Unnamed_20
Genes (530): ABCB1, ABCD3, ACSS2, ACTB, ACTC1, ACVRL1, ADAM17, ADORA2A, ADRB2, AGER, AGTR1, AIRE, AKT1, AKT1S1, ALB, ALDOB, AMELX, AMH, ANAPC16, ANAPC7, APCDD1, APEX1, APOE, APOH, APP, AREG, ARHGEF1, ASMT, ATF2, ATF3, ATF4, ATF6, ATM, ATP2A2, ATR, AURKA, BAX, BBC3, BCAR1, BCL2, BCL2L1, BCL2L10, BCL2L11, BCL6, BDKRB1, BECN1, BIRC2, BIRC5, BIRC7, BMP15, BMP2, BMP4, BMPR1A, BMPR1B, BMPR2, BRCA2, BSG, BSND, BTRC, C2, C7, CA4, CALCA, CALD1, CAPN10, CARD11, CASP10, CASP3, CASP8, CASP9, CATSPER2, CCDC124, CCL27, CCL5, CCL7, CCNB3, CCND1, CCND2, CCND3, CCNF, CCR5, CD226, CD247, CD276, CD28, CD2AP, CD36, CD3D, CD3E, CD3G, CD40, CD40LG, CD47, CD80, CD86, CDH1, CDH18, CDH3, CDH5, CDK2, CDKN1A, CEBPB, CENPL, CFB, CGA, CHAT, CHEK2, CHI3L1, CLDN3, CNR1, CNTFR, COL18A1, COL5A2, COPS8, COX7A1, CR1, CRABP1, CREB1, CRH, CRIPTO, CRK, CRKL, CRYGB, CSF1, CSF2, CSF3, CSF3R, CTBP1, CTLA4, CTNNA1, CTNNB1, CTSG, CX3CL1, CXCL1, CXCL12, CXCL13, CXCL2, CXCL5, CXCL8, CXCL9, CYCS, CYLD, CYP1A1, CYP3A5, CYP4F22, CYP7A1, DBN1, DCLRE1C, DCTN1, DDIT3, DEFB1, DEFB103B, DLG4, DLL1, DLL3, DLX3, DMP1, DNMT3L, DOCK1, DVL1, E2F1, E2F4, EDA, EFNB2, EGFR, EGR1, EIF4EBP1, EIF4G1, ELANE, ELK1, ENG, EPB41, EPC1, EPHA2, EZH2, EZR, F8, FAS, FCER2, FGF7, FGF8, FGFR2, FGL2, FKBP4, FLT3, FLT3LG, FOLR2, FOXC2, FOXO1, FOXO3, FURIN, GABPB1, GAS6, GAST, GDF2, GJA8, GJB6, GLI2, GLP1R, GLS2, GNA11, GNAI1, GNAQ, GNAS, GNRH1, GPI, GPR119, GRB2, GSK3B, HBEGF, HDAC1, HDAC4, HDAC6, HIF1A, HLA-DQB1, HLA-DRB1, HMGB1, HOXB5, HRAS, HSPB1, HTR2A, HTR2B, ICAM1, IDO1, IFNAR1, IFNG, IFT27, IGF1R, IKBKB, IKBKG, IL13RA1, IL17RD, IL1A, IL1B, IL1RAP, IL1RAPL1, IL23R, IL27, IL2RB, IL2RG, IL4, IL5, IL6, IL6ST, IL7R, ILK, INHA, INS, IQGAP1, IRAK1, IRF3, IRF4, IRF5, IRF7, IRS1, IRS2, ITGA6, ITGAL, ITGB2, ITK, ITPR1, JAK1, JAK2, JPH2, KAT2A, KCNA1, KCNA4, KCNJ2, KCNK1, KCNK3, KCNQ4, KCNS3, KDR, KIF5A, KIR2DL1, KLKB1, KLRK1, KMT2A, KPNA2, LAT, LCP2, LDLR, LEF1, LEP, LGALS3, LIPC, LPAR4, LRP1, LRP6, LRP8, LTA, LY96, MALT1, MAML1, MAOA, MAP2K1, MAP2K4, MAP2K6, MAP3K10, MAP3K11, MAP3K14, MAP3K5, MAP3K7, MAPK1, MAPK10, MAPK14, MAPK3, MAPK8, MAPK9, MAPKAP1, MAPKAPK2, MAPKAPK3, MAST2, MCL1, MCPH1, MCU, MDM2, MET, MKNK1, MLXIPL, MMP13, MMP14, MMP15, MMP9, MPO, MRE11, MSH3, MSH6, MSTN, MUC1, MYC, MYD88, MYH11, MYH6, MYH7, MYL9, NBN, NCAM1, NCR1, NEUROD1, NEXN, NF1, NFKBIA, NHLH2, NKX2-2, NKX6-1, NOD2, NOS1, NOS2, NR3C1, NTF4, OGG1, OPA1, OPN1SW, OPTN, ORAI1, P2RY1, PAK1, PCM1, PCNA, PCSK1, PDCD4, PDGFB, PDK4, PFN1, PGF, PIK3CA, PIK3R1, PITX3, PKD2L2, PLAT, PLCB1, PLCB3, PLCG1, PNPLA2, POMC, PON1, PPARD, PPARG, PPIB, PRDM1, PREX2, PRF1, PRG2, PRL, PSMB10, PTEN, PTGDS, PTGER4, PTGES, PTGFR, PTGS2, PTH, PTPN22, PTPN6, PTPRQ, PYCARD, RAB3A, RAB6A, RAB7A, RAC1, RAD9A, RAF1, RALA, RAMP1, RAP1A, RAPGEF3, RASGRF1, RASGRP1, RASSF1, RB1, RCAN1, REL, RELA, RELB, REN, ROCK1, ROR2, RORC, RPS6KA5, RPTOR, RRAGC, RXRA, S100A12, S100A4, S100A7, S100A8, SCGB3A2, SDHAF1, SELL, SERPINA1, SERPINE1, SGCA, SGK1, SHANK3, SHBG, SHC1, SHMT1, SHMT2, SKP1, SKP2, SLC17A6, SLC18A2, SLC27A1, SLC27A2, SLC2A3, SLC2A4, SLC38A3, SLC3A2, SLC4A4, SLC6A4, SLPI, SMAD2, SMAD3, SNAI1, SNCB, SOCS3, SOS1, SOX4, SP1, SPN, SPRY2, SPTAN1, SRC, SRD5A1, SRF, SST, STAR, STAT5B, STK11, STK36, STS, STX1A, STX4, STXBP1, STXBP3, TAB1, TAB2, TBK1, TCF3, TEK, TENT4A, TFPI, TFRC, TGFA, TGFBR2, TGM2, THRB, TIMP3, TJP3, TLN1, TLR3, TLR4, TLR5, TLR7, TLR9, TNF, TNFAIP3, TNFAIP6, TNFRSF11A, TNFRSF13B, TNFRSF13C, TNFRSF25, TNFRSF8, TNFSF11, TNFSF13B, TOMM7, TP53, TP53BP1, TRA, TRADD, TRAF6, TRB, TRH, TXNIP, TYK2, UAP1, UBE2N, UCP2, UFD1, UHRF1, ULK1, VAMP3, VAV2, VIM, WAS, WWC1, XAF1, YAP1, ZNF239

Column: 41467_2024_48953_MOESM6_ESM.xlsx-Table_S3-3-Unnamed_21
Genes (526): ABCG2, ABHD5, ACACB, ACHE, ACTA2, ACTG1, ADAM22, ADCY3, ADCY5, ADIPOR1, ADRA1A, ADRA1B, ADRA1D, ADRB1, AGPAT2, AGTR1, AICDA, AKT1, AKT1S1, AKT2, AKT3, ALDH1A2, ALOX15, ANAPC1, ANAPC10, AP1S2, APP, AQP3, AREG, ARF6, ARHGEF3, ARRB1, ATF1, ATF2, ATG5, ATG7, ATM, ATP5F1A, AURKA, AURKB, AXL, BAG1, BAX, BBC3, BCAR1, BCL2, BCL2L11, BIRC2, BIRC3, BMPR1A, BMPR1B, BOC, BRCA1, BRCA2, BRCC3, BSND, C2, C3, C9, CA7, CACNA1B, CACNA1C, CACNA1S, CAMK4, CAPN1, CAPN2, CASP10, CASP12, CASP2, CASP3, CASP6, CASP8, CASP9, CATSPER1, CCL2, CCL28, CCL4, CCL5, CCNB2, CCND1, CCND2, CCNH, CCR6, CD200, CD22, CD247, CD28, CD34, CD36, CD3D, CD3E, CD3G, CD4, CD40, CD40LG, CD79B, CD80, CD86, CD9, CDH1, CDK1, CDK4, CDKN1A, CDKN1B, CEBPA, CEBPB, CENPM, CFTR, CHEK1, CHEK2, CLDN1, CLEC7A, CNN1, COL2A1, COP1, CREB1, CRH, CRK, CRP, CRY2, CRYAA, CRYGC, CSF1, CSF1R, CSF2, CSF3, CTNNA1, CTNNA3, CTNNB1, CUL1, CXCL12, CXCL8, CXCR2, CXCR3, CXCR4, CXCR6, CYCS, CYP2C19, DBH, DCX, DDX1, DEFB4A, DHX9, DLL1, DLL3, DLL4, DLX6, DNAJB1, DOK2, DRD3, DSC1, DSC2, DVL3, EDNRB, EGFR, EGR1, EIF4E, EIF4G1, ELK4, EPC2, EREG, ETF1, F2RL1, FADD, FAS, FASLG, FBLIM1, FCGR3A, FCGR3B, FGF9, FGFR1, FGL1, FLT1, FOXM1, FOXO1, FOXO3, FRAT1, FRZB, GATA2, GATA3, GFI1, GJB1, GLIS3, GNA11, GNA13, GNA14, GNA15, GNAI1, GNAI2, GNAS, GNAT3, GPR119, GRB2, GRIA3, GRM5, GSK3B, HBEGF, HDAC1, HDAC2, HIF1A, HIF1AN, HK3, HLA-DPB1, HLA-DQB1, HMGB1, HMOX1, HP, HRAS, HRH1, HSPA1A, HTR2A, HTR7, ICAM1, ICAM2, ID1, IDO1, IFITM1, IFNAR1, IFNAR2, IFNG, IGF1, IGF1R, IGFBP1, IHH, IKBKB, IKBKE, IKBKG, IL12RB2, IL13RA1, IL17F, IL1B, IL1RAP, IL21R, IL22, IL23A, IL27RA, IL2RG, IL33R, IL6, IL6ST, IL9R, ILK, INHA, INPP5D, INS, INSR, IQGAP1, IRAK1, IRF3, IRF4, IRF5, IRS1, IRS2, ITGA6, ITGAM, ITGB2, ITGB3, ITK, ITPR1, JAG1, JAK1, JAK2, KCNE1, KCNJ3, KCNK3, KCNQ4, KDR, KIF1A, KIF3A, KIR2DL2, KNG1, KRAS, LAT, LEF1, LEP, LGALS3, LMNA, LOXL1, LPA, LPAR5, LPL, LRP5, LRP6, LTA4H, MAML1, MAP1LC3B, MAP2K2, MAP2K4, MAP2K6, MAP2K7, MAP3K11, MAP3K14, MAP3K5, MAP3K7, MAP3K8, MAPK1, MAPK10, MAPK14, MAPK3, MAPK7, MAPK8, MAPK9, MAPKAPK2, MAPKAPK3, MAPRE1, MCU, MDC1, MDM2, MEN1, MICA, MLST8, MMP13, MRE11, MS4A1, MS4A2, MSR1, MSTN, MUC1, MYBL2, MYC, MYD88, MYH6, MYH7, NAPA, NCAM1, NECTIN3, NEUROG1, NEUROG3, NFE2L2, NFKBIA, NHEJ1, NLRC4, NOD1, NODAL, NOS2, NOX4, NRAS, NRF1, NSD2, NTF3, NTF4, OPRL1, OPTN, ORAI1, PAK1, PCK1, PCNA, PDCD1, PDCD5, PDE3B, PDE4A, PDGFA, PDK1, PDPK1, PEX11A, PIAS1, PIK3C3, PIK3CA, PLAU, PLCB1, PLCB3, PLCG2, PLD2, PLEC, PNKP, POLB, PON1, POT1, PPARG, PPARGC1A, PPIA, PPP1R15A, PRF1, PRKAA1, PRKCD, PRKN, PRL, PROK2, PROS1, PSMB8, PSMD4, PSTPIP1, PTEN, PTGDR2, PTGDS, PTGER2, PTGER3, PTGS1, PTGS2, PTH, PTH1R, PTPN22, PTPN6, PTPRC, RAB22A, RAC1, RAF1, RALB, RAP1A, RAPGEF1, RAPGEF4, RASGRF1, RASGRF2, RASGRP1, RB1CC1, RBP1, RBPJ, RDH12, RELA, RELN, RETN, RIPK1, ROCK1, ROCK2, ROR2, RPTOR, S100A7, S100A8, SCARB1, SCARF1, SDC1, SDHAF2, SERPINA1, SERPINE1, SERPINE2, SERPINF1, SFRP1, SGK1, SH2B2, SHANK2, SHC1, SHMT2, SLC12A7, SLC16A3, SLC17A6, SLC17A7, SLC19A1, SLC1A5, SLC2A1, SLC2A4, SLC3A2, SLC7A1, SLC8A1, SMAD3, SMARCB1, SNAI1, SNAI2, SNAP25, SOCS1, SOS1, SOX2, SP1, SPI1, SPTAN1, SPTBN1, SRC, SRF, ST7L, STAB2, STAT6, STK11, STOM, STX1A, STX2, STX4, SULT1E1, SUV39H1, TADA3, TAOK1, TAS1R2, TBK1, TBXA2R, TCF4, TENT4B, TERF2IP, TFAP2A, TFRC, TGFA, TGFB1I1, TGFBR2, THBD, THBS1, THPO, THRA, THRB, TLN1, TLR2, TLR3, TLR4, TLR6, TLR7, TLR8, TLR9, TNC, TNF, TNFRSF11A, TNFRSF11B, TNFRSF13B, TNFRSF13C, TNFRSF1A, TNFSF11, TP53, TPM1, TPO, TRA, TRADD, TRAF6, TRB, TSHB, TTK, TXNIP, TYMP, UBQLN2, UCP2, VAMP2, VAMP3, VCP, VIL1, VIP, WASF2, WASL, WNT4, XAF1, XPC, XYLT1, ZFYVE9

Column: 41467_2024_48953_MOESM6_ESM.xlsx-Table_S3-3-Unnamed_22
Genes (508): A2M, ABCB1, ACACA, ADCY2, ADCY6, ADM, ADRB1, ADRB3, AGER, AGTR1, AHR, AIRE, AKT1, ALOX5, AMBRA1, AMOT, ANAPC11, ANAPC2, APC, APH1A, APOE, APP, APPL1, AQP4, AQP7, ARHGAP35, ARHGEF1, ARHGEF7, ARRB1, ASAP1, ATF1, ATF2, ATF4, ATG7, ATP2A2, ATR, AVP, BAX, BBC3, BCL10, BCL2, BCL2A1, BCL2L11, BCL6, BEST1, BFSP2, BID, BIRC2, BIRC3, BIRC5, BLM, BMI1, BMP10, BMP15, BMPR1A, BMPR1B, BRCA1, BRCA2, BSG, BSND, BTK, C4B, CA2, CACNA1E, CALHM1, CAMK1, CAMK2A, CARD11, CASP12, CASP3, CASP4, CASP6, CASP7, CASP8, CASP9, CCKAR, CCL2, CCL27, CCL4, CCNB1, CCND1, CCR3, CD14, CD34, CD3D, CD3E, CD3G, CD40, CD40LG, CD44, CD55, CD79A, CD80, CD86, CD9, CDC42, CDC73, CDH1, CDH2, CDK2, CDK4, CDKN1A, CEBPA, CEBPB, CEL, CENPN, CFL1, CFTR, CHD5, CHEK1, CITED1, CKS1B, CLCA1, CLDN3, CMKLR1, COL2A1, COMT, CPLX1, CRHR1, CRIPTO, CRK, CRP, CRYAB, CSF1R, CSF2, CSN1S1, CSRP3, CTLA4, CTNNB1, CTNND1, CUL1, CXCL1, CXCL16, CXCL2, CXCL3, CXCL8, CXCR4, CXCR5, CYP11A1, CYP1A1, CYP1B1, CYP3A7, DDR2, DEFB1, DIABLO, DLG4, DLL1, DLL4, DMAP1, DMP1, DNAH5, DNMT1, DRD1, DTX1, E2F1, E2F3, EDC3, EFNB1, EGFR, EGR4, EHMT2, EIF4E, ELANE, ELK1, EP300, EPAS1, EPHB2, ERBB2, ESR1, EXOC1, EXOC3, F9, FADD, FASLG, FBLN5, FBN1, FCER1G, FCER2, FCGR2A, FCGR2B, FCGR3A, FEN1, FFAR2, FGF20, FGF8, FGFR1, FKBP6, FLT1, FLT3, FNTA, FOS, FOXA3, FOXC1, FOXC2, FOXG1, FOXM1, FOXO1, FOXO3, FPR1, FZR1, GAPDH, GAS6, GAST, GATA4, GHRHR, GJA1, GLG1, GLI1, GLP1R, GNA11, GNA12, GNA15, GNAI1, GNAI2, GNAI3, GNAS, GPER1, GPT, GRAP2, GRB2, GSK3B, GSTT1, HBEGF, HDAC5, HIF1A, HLA-DRB3, HMGB1, HNRNPA1, HP, HRH2, HRH4, HSD17B1, HSF1, HSP90B1, HSPA1A, HSPB1, HTT, IARS1, ICOS, IDH1, IFNAR1, IFNG, IFT56, IGF1R, IGFBP1, IHH, IKBKB, IKBKE, IKZF1, IL12B, IL12RB1, IL17RC, IL1B, IL1RAP, IL21R, IL27RA, IL2RG, IL33, IL36R, IL6, IL6R, IL6ST, INHA, INS, IQGAP1, IRAK1, IRF3, IRF7, IRS1, IRS2, ITGA2B, ITGAM, ITGAV, ITGB1, ITK, ITPR1, KAT2B, KCNH2, KCNJ3, KDR, KEAP1, KIF1B, KLRK1, KRAS, LAMTOR1, LAT, LBP, LCP2, LDLR, LEF1, LEPR, LGALS1, LHCGR, LMNB1, LPAR1, LRP1, LRP5, LRP6, LTA, MAGEA3, MALT1, MAML1, MAP2K2, MAP2K3, MAP2K4, MAP2K6, MAP2K7, MAP3K11, MAP3K12, MAP3K14, MAP3K5, MAP3K7, MAPK1, MAPK10, MAPK3, MAPK8, MAPK9, MASP2, MC2R, MCL1, MDM2, MEFV, MLST8, MMP12, MMP13, MMP15, MRAP2, MS4A1, MS4A2, MSH6, MSRB3, MUC4, MXI1, MYC, MYCN, MYH7, NAMPT, NCF2, NF1, NFE2L2, NFKBIA, NLRP3, NOS2, NOTCH4, NOX1, NOX4, NPAT, NPHP1, NRAS, NT5E, NTRK2, NTSR1, OGDH, OGT, OPTN, PAK1, PANX1, PCDH15, PCK2, PCM1, PDCD1, PDGFA, PDGFB, PDGFC, PDK2, PEBP1, PELP1, PEX11B, PF4, PGR, PIK3R1, PKD1, PKP2, PLAU, PLCB1, PLCE1, PLD1, PLD2, PLK3, PLN, POLE, PON2, PPID, PREX2, PRKCD, PRKDC, PRKG1, PROCR, PTEN, PTF1A, PTGES, PTGS2, PTK2B, PTPN6, PTPRN, PXN, PYCARD, RAB7A, RAF1, RAN, RAP1A, RAPGEF1, RAPGEF3, RASD1, RASGRF1, RASGRP1, RASSF1, RB1, RBPJ, REL, RELA, RELB, RET, RGS14, RHEB, ROCK1, RPS6KA1, RPS6KA5, RPTOR, RS1, S100A9, SCARB2, SCN4B, SERPINE1, SET, SH2D2A, SHBG, SHC1, SHMT1, SIN3A, SIX6, SLAMF1, SLC12A7, SLC16A4, SLC17A7, SLC17A8, SLC1A5, SLC2A1, SLC2A4, SMARCD1, SNAI1, SNAP23, SOCS1, SOS1, SOX9, SP1, SP7, SPN, SPP1, SPTBN1, SRC, SREBF1, SRF, STAT3, STAT5A, STX16, STX1A, SYMPK, TAB1, TACSTD2, TAGLN, TBC1D17, TBX21, TCF3, TCF4, TEK, TESK1, TGFA, TGFBR1, TGM1, THBS1, THRA, TIMP1, TJP3, TLN1, TLR3, TLR4, TLR5, TLR9, TMEM67, TNF, TNFAIP3, TNFRSF11A, TNFRSF11B, TNFRSF13C, TNFSF13B, TNFSF8, TNNI3, TOB1, TOP2B, TP53, TPO, TRA, TRADD, TRAF6, TRB, TUFT1, UBE2D1, UCN, USP20, VCL, VIM, VIP, VPS26B, WAS, WIF1, WRN, XIAP
